Paper: PMC10957959
Source: Rummagene, which extracts columns of genes from supplementary tables. Genes are given as human symbols even where the study used another organism, and not in the table's order.

Column: 41522_2024_502_MOESM1_ESM.pdf-45-IL-1β
Genes (8): IL3, VEGFA, IL4, IL5, IL7, CXCL10, IL2, IL6

Column: 41522_2024_502_MOESM1_ESM.pdf-46-Unnamed_0
Genes (11): IL2, IL13, IL5, EGF, IL6, IL15, IL4, IL3, IL7, IL10, IL17A
